Source: Rummagene, which extracts columns of genes from supplementary tables. Genes are given as human symbols even where the study used another organism, and not in the table's order.

Genes (71): ACTR3B, ADAMTS7, ASXL2, ATP2B4, BAZ1B, BMP1, CBX1, CBX5, CCNG2, CEP290, CLDND1, COPE, CPSF2, CRIM1, CTNNA1, CTNND1, DEF8, DHPS, DIDO1, DNAJA1, DNAJC2, DST, EEF1A1, EEF1G, EIF2A, FOXJ2, GOPC, H3-3B, HM13, HSPA8, HSPB1, LGALS9, LRPAP1, MAGT1, MMP1, MYBBP1A, MYOF, NAV2, P3H4, PDCD11, PFKFB3, PHF20, PPP1R15A, PRCP, PSAP, PUM3, RBCK1, RBPJ, RGPD8, ROCK1, RPA1, RPA2, SH3BP5, SMARCA4, SNX16, SOSTDC1, SPARC, SPOCK1, TBC1D2, TBC1D4, TEX261, TFAM, THBS1, TMEFF1, TOP3B, TUBB4B, TYMS, WDR36, XPO1, XRCC4, ZFP36L1
Column: 12916_2021_Article_2001.nxml--Abbreviated_name
Caption: identified 74 antibody markers for AIS, some of which have been reported previously (Table **1**)  List of antibody biomarkers for atherosclerosisDIDO1CPSF2FOXJ2ACTR3BADAMTS7AR141352ASXL2ATP2B4BAZ1BBMP1CBX1CBX5CCNG2CEP290CLDND1COPECRIM1CTNNA1CTNND1DEF8DHPSDNAJA1DNAJC2DSTEEF1A1EEF1GEIF2AFER1L3GOPCH3F3BHM13HSPA8HSPB1KIAA0020LGALS9LRPAP1MAGT1MMP1MYBBP1ANAV2PARCPDCD11PFKFB3PHF20PPP1R15APRCPPSAPRANBP2L1RBCK1RBPJROCK1RPA1RPA2RPL3 RSC65SH3BP5SMARCA4SNX16SOSTDC1SPARCSPOCK1TBC1D2TBC1D4TEX261TFAMTHBS1TMEFF1TOP3BTUBB2CTYMSWDR36XPO1XRCC4ZFP36L1

Paper: PMC8188684
